Gene lists read by software from the paper's tables and supplementary files (Rummagene). Names were converted to human gene symbols, whatever the organism studied; row order is not kept.

Genes (31): LGALS3, ITGB2, FDPS, CAV1, CD74, TGM2, NUPR1, HMOX1, COL6A1, TNC, MATN2, COL6A2, MMP2, GBP4, ARG1, SRGN, FCGR2B, ISG15, CRIP1, CXCL9, ADAM8, SLC2A1, LAPTM4B, DBI, COL1A1, FASN, HAUS7, COL1A2, POSTN, COL3A1, IGFBP7
Column: mmc5.xlsx-T5_Syng_dist_to_center-Table_S4
Caption: and found that strong depth correlates were tumor-type specific (Figures 4A, 4B, and S3; **Table S4**)  Table S4. Genes whose spatial expression profiles correlate with the distance from center to tumor edge in B16F10 or MC38 integrated cohorts, related to Figure 4

Genes (84): BOLA3, CCN1, DDT, RHOB, S100A11, LSM2, RPP21, SPARC, FABP4, IFITM3, S100A10, IGFBP3, KLF6, COL3A1, JUND, NUDT16L1, COL1A1, SEC61A1, TRPM1, SPP1, FTH1, SAP30, MGP, MGLL, COL1A2, SS18L2, TMEM256, ALDOC, RSRP1, VIM, CDKN1A, MAT2A, PHLDA1, RNF7, CCK, MTCH1, POLR2L, GSTA2, MCRIP1, AIRE, UBA7, B2M, FAH, TMSB4X, H3-3B, CD9, ADI1, CTSB, IER3, YBX1, COL4A1, STUB1, PPIB, GSTA4, ID2, PTGDS, PAQR6, COPS9, YBX3, SELENOW, SLC16A3, HPSE, S100A6, TMSB10, ATP5MJ, LGALS3, ANXA1, BHLHE40, JUN, DEK, MBP, TXNDC5, STX7, FN1, FOS, LGALS1, ART5, CMAS, LAMTOR4, LMO1, UBC, IGFBP7, VEGFA, LMNA
Column: mmc5.xlsx-T5_Syng_dist_to_center-Unnamed_4

Genes (42): ITGA1, CAV1, ITGA11, CXCR4, ITGB4, MYLK, AQP1, ITGA7, CCR7, PRLHR, S1PR1, C3AR1, COL17A1, TSPAN1, ITGAV, AGR2, IL1R2, ITGA2, DDR2, APLP2, IFITM1, F11R, LRP1, SDC2, ACKR3, ITGA6, CD81, ITGB2, CD93, ERBB3, ITGA5, SELP, ITGA9, ITGA3, CR1, NOTCH3, ITGB1, SDC1, CACNA1C, PTPRF, C5AR1, CNTNAP1
Column: mmc8.xlsx-T8_PDAC_T_v_NT_RL_pair-Unnamed_9
Caption: genes highly enriched in tumor regions compared with the surrounding heterogeneous tissue (Figure 7C; **Table S7**)  Table S7. Genes upregulated in tumor regions compared with non-tumor tissue in the full PDAC cohort; receptor-ligand spot co-expression in individual PDAC samples, related to Figure 7

Genes (55): COL5A1, A2M, JAG1, FBN1, FBLN1, FN1, CALM2, CGN, COL4A1, COL6A1, MMP9, COL4A2, MDK, GNAI2, F13A1, LAMC2, IL1RN, TNC, RTN4, COL6A2, COL5A2, LAMA4, COL8A1, LAMB3, LAMA5, COL1A1, CCL19, CD14, COL3A1, MUC2, COL6A3, LAMA2, SORBS1, VCAN, CDH1, LAMC1, NPY, HLA-A, TGM2, TIMP2, PSAP, C3, HSPG2, C1QA, THBS2, MMP1, CXCL12, EFEMP2, LAMB1, THBS1, C1QB, CALM1, COL1A2, SERPINE2, VWF
Column: mmc8.xlsx-T8_PDAC_T_v_NT_RL_pair-Unnamed_10

Genes (173): CD1A, PTPRF, S1PR1, BMPR2, BCAM, CD247, INSR, CR1, SDC2, C5AR1, CCR4, DYSF, LILRB2, PLAUR, TGFBR3, IL2RG, ITGA1, ACKR2, CCR5, TNFRSF14, ITGB2, CDH2, ENG, TFRC, FZD7, FGFR1, ITGB6, SELL, CCR7, F11R, CXCR3, ITGA3, ACVR1, HMMR, TGFBR1, NOTCH3, CD44, KCNA3, IGF2R, SORT1, PLXNC1, ITGA5, FAS, ITGAL, EPHB1, KDR, DDR2, EPHA1, ERBB3, ROBO1, LTBR, SDC1, FGFR3, GRM4, NCSTN, CANX, TLR4, TNFRSF10D, ITGB5, CCR1, ERBB2, ITGA4, NRP1, PLSCR4, FPR3, CCR8, NRXN2, SLC40A1, NRP2, TNFRSF21, FGFR2, ITGA7, PTPRA, TLR1, CD81, CACNA1C, FZD5, ITGAM, AXL, MRC2, NT5E, LY96, TNFRSF10B, TGFBR2, ITGAX, P2RY12, MCAM, ITGA2, VIPR1, ITGA9, PDGFRB, EPHB4, FZD2, TNFRSF9, ITGA6, ACVRL1, PDGFRA, CD93, TNFRSF11B, CELSR1, DCHS1, SCARB1, ABCA1, FZD1, COL17A1, ST14, CD40, PLA2R1, LRP5, ACVR2A, TLR2, COL13A1, VANGL1, CXCR4, ALOX5, IL6ST, LDLR, KCNN4, ITGB8, PLXND1, CD72, CD4, LEPR, CD180, CSF2RB, PLXNA1, ITGAV, LILRB1, NOTCH4, CSF1R, EDNRA, LPAR2, UNC5B, TNFRSF1A, SDC4, GPC1, F2R, ITGB7, CD151, RHBDL2, KIT, ITGB4, FPR2, CD109, SORL1, IL1RAP, SELP, MYLK, HLA-F, S1PR4, IL2RA, RTN4R, PTCH1, SDC3, CD3G, TIE1, ADCY7, CAV1, EPHA2, ITGB1, ITGB3, S1PR3, SIRPA, CD3D, GJB2, CD63, EPHA4, PLXNA3, OCLN, TNFRSF10A, TSPAN1, ITGA11, PLXNB2
Column: mmc8.xlsx-T8_PDAC_T_v_NT_RL_pair-Unnamed_14

Genes (171): TIMP1, VCAM1, ICAM1, IL16, MFGE8, CCL19, TNFSF14, WNT2, L1CAM, LAMA5, LY86, IL1A, MMP12, NXPH3, ANGPTL2, COL6A1, FAT4, SFRP1, CCL5, SEMA3C, COL8A1, PSAP, PLAU, CCL21, FN1, CGN, ANXA1, DLL1, WNT7A, PGF, CSF2, LAMB3, NID1, IL1B, THBS2, COL6A2, SPP1, INS, ICAM2, FGF14, CCL11, HSPG2, LIPH, EFNA4, EFNA5, SEMA3F, S100A8, TFPI, CCL4, PTGS2, SEMA4G, LAMC2, HLA-B, TGFB1, BGN, FARP2, SELPLG, PDGFC, LAMB1, COL5A1, COL5A2, JAG2, SPINT1, COL6A3, CDH1, VEGFB, SLIT2, NLGN2, COL7A1, SEMA4A, EFNB1, S100A9, CD40LG, EFNB2, PLAT, COL18A1, SHH, HSP90B1, SERPINE1, C3, INHBA, CCL7, THBS1, IL7, LTBP1, ADAM9, PLA2G10, FGF7, CALM3, CD14, RTN4, GNAS, SEMA7A, GNAI2, ADAM10, APOE, CLEC11A, LTB, TGM2, CP, EFNA1, COL4A5, VCAN, ICAM3, TNF, TNFSF11, COL3A1, C1QA, AREG, TIMP2, LGALS3BP, JAG1, FGF19, TNFSF9, CCL13, LRPAP1, LAMA2, VEGFA, PTN, COL11A1, ADAM12, ALOX5AP, APOD, GAS6, COL1A2, DLL4, HMGB1, MMP7, MDK, CSF1, TNFSF10, PDGFB, SPON2, SEMA4D, EFEMP2, HRAS, MMP9, F13A1, COL1A1, COL4A2, CD34, COL4A1, EREG, VEGFC, BTC, NCAM1, PSEN1, CFH, VWF, SORBS1, B2M, EFNA2, ADAM17, IL6, SEMA3A, CALR, PTDSS1, LAMA4, CALM1, PLTP, FBN1, ADAM15, CCL17, LAMC1, WNT5A, FST, TNFSF13, TNC, FGF2, TGFB3, LPL
Column: mmc8.xlsx-T8_PDAC_T_v_NT_RL_pair-Unnamed_15

Genes (53): ST14, TNFRSF11B, SDC3, IL6ST, SLC2A2, ITGAX, ITGA7, PTPRF, ITGB2, CD1A, SSTR1, FGFR3, CD44, FGFR2, CR1, EPHA2, CCR2, CSF3R, S1PR3, SELP, SDC1, SDC4, CCR1, CD151, IL1R1, HLA-F, PLAUR, FGFR1, GUCY2C, ITGA2, IL6R, PDGFRB, IL2RA, CD81, ERBB2, CANX, EGFR, ITGA11, ITGB4, ITGB3, CSF1R, C5AR2, ITGB6, ITGB1, ITGA9, ITGA5, ITGAV, ITGA3, ERBB3, TNFRSF10B, CD93, ITGA1, COL17A1
Column: mmc8.xlsx-T8_PDAC_T_v_NT_RL_pair-Unnamed_19

Genes (60): CCL14, MMP7, GUCA2B, C3, TNC, SST, TGM2, COL3A1, HMGB1, VWF, COL1A2, FGF5, PDX1, CDH1, ADAM9, EFNA5, SPINK1, ICAM1, LAMC2, HLA-B, LAMC1, COL4A2, MFGE8, CCL8, EFNB1, FBN1, COL1A1, COL5A2, HSP90AA1, COL6A3, PTN, EFNA1, VIM, COL11A1, SPP1, COL7A1, CSF3, GNAI2, COL5A1, TNFSF10, SORBS1, EFNA2, THBS2, TFPI, COL6A1, IL6, COL4A1, FN1, VCAN, FGF7, CSF1, COL6A2, B2M, THBS1, SERPINE1, SPINT1, IL1B, TIMP2, CALR, LAMB3
Column: mmc8.xlsx-T8_PDAC_T_v_NT_RL_pair-Unnamed_20

Genes (24): CXCR4, IL6ST, ITGA7, EPHA2, ITGB5, ITGB4, ITGA5, ITGA2, ITGAX, CD151, MC1R, CFTR, ITGA3, ITGA6, CD3D, SDC4, ST14, IL6R, SDC3, PTPRF, ITGA4, COL17A1, ITGA11, ITGB1
Column: mmc8.xlsx-T8_PDAC_T_v_NT_RL_pair-Unnamed_24

Genes (22): SPINT1, POMC, EFNA1, LAMA5, HLA-B, COL1A1, TGM2, THBS1, PTN, MMP7, SERPINE1, FN1, FBN1, HSP90AA1, COL1A2, LAMC2, IL6, TNC, CXCL12, CDH1, C3, LAMB3
Column: mmc8.xlsx-T8_PDAC_T_v_NT_RL_pair-Unnamed_25

Paper: PMC9701619 (part 2 of 2)
